Paper: PMC9054707 (part 2 of 3)
Source: Rummagene, which extracts columns of genes from supplementary tables. Genes are given as human symbols even where the study used another organism, and not in the table's order.

Column: mmc3.xlsx-Sheet1-Unnamed_55
Caption: Multimedia component 3
Genes (2224): A1BG ABCA6 ABCC3 ABCF1 ABHD14B ABI1 ABTB1 ACAA1 ACADM ACADVL ACAP1 ACBD3 ACIN1 ACO2 ACP1 ACRBP ACSL1 ACSL4 ACTB ACTG1 ACTN1 ACTN4 ACTR10 ACTR2 ACTR6 ACYP2 ADAM10 ADAM28 ADAR ADD3 ADI1 ADIPOR1 ADK ADM ADSS2 AFF3 AFF4 AFTPH AGFG1 AGPAT1 AGTPBP1 AHNAK AHSP AIF1 AIFM2 AKAP13 AKAP19 AKAP9 AKIRIN2 AKNA AKR1C3 AKR7A2 ALAS2 ALCAM ALDH1A1 ALDH2 ALDH3A2 ALG14 ALKBH7 ALOX5AP AMD1 ANAPC11 ANAPC5 ANK1 ANKFY1 ANKRD11 ANKRD12 ANKRD28 ANKRD36B ANKRD36C ANKRD39 ANKRD44 ANKRD9 ANO6 ANP32A ANP32B ANP32E ANPEP ANTKMT ANXA1 ANXA11 ANXA2 ANXA4 ANXA5 ANXA6 AP1G1 AP1S2 AP2M1 AP2S1 AP3D1 AP3S1 APBB1IP APIP APLP2 APMAP APOBEC3A APOBEC3G APOL1 APOL2 APOL6 APP APRT AQP10 AQP9 ARAP2 AREG ARF1 ARF5 ARF6 ARGLU1 ARHGAP15 ARHGAP18 ARHGAP21 ARHGAP45 ARHGAP6 ARHGAP9 ARHGDIB ARHGEF12 ARID4B ARID5B ARIH2 ARL14EP ARL4C ARL6IP5 ARLN ARPC1B ARPC2 ARPC5L ARPP19 ARRB2 ARSA ASAP2 ASCC2 ASCC3 ASGR2 ASH1L ASPH ASPM ATF3 ATF4 ATF5 ATF6 ATF7IP ATF7IP2 ATG2A ATG4A ATIC ATM ATOX1 ATP2A2 ATP2A3 ATP2B1 ATP2C1 ATP5F1A ATP5F1C ATP5F1E ATP5MC1 ATP5MC3 ATP5ME ATP5MF ATP5MG ATP5MJ ATP5MK ATP5PD ATP5PF ATP5PO ATP6V0A1 ATP8B4 ATRX ATXN10 AUP1 AVP B2M B3GAT3 B4GALT1 B4GALT5 B4GALT7 BABAM1 BACH1 BAD BAK1 BANF1 BANK1 BASP1 BATF3 BAX BAZ1A BBLN BCAP31 BCL11A BCL2 BCL2A1 BCL2L1 BCL2L11 BCL7A BCLAF1 BDP1 BEX1 BEX3 BID BIN2 BIRC3 BIRC6 BLOC1S1 BLOC1S6 BLTP1 BLVRA BLVRB BMS1 BOD1L1 BRD7 BRI3 BRK1 BSG BST2 BTF3 BTG1 BTG2 BTN3A2 BTN3A3 BUD31 BZW1 C11orf58 C12orf57 C12orf75 C12orf76 C19orf33 C19orf53 C1D C1QA C1QB C1orf162 C1orf21 C3AR1 C5AR1 CA1 CA2 CACYBP CALD1 CALM1 CALM2 CALM3 CALR CAMTA1 CANX CAP1 CAPG CAPN1 CAPN2 CAPZA1 CARD16 CARD19 CARHSP1 CASP1 CASP10 CASP3 CASP4 CASP7 CAT CATSPER1 CAVIN2 CBX5 CBX6 CCDC12 CCDC167 CCDC186 CCDC32 CCDC50 CCDC6 CCDC85B CCDC88A CCDC88C CCDC92 CCL3 CCL3L1 CCL4 CCL5 CCND2 CCND3 CCNDBP1 CCNG1 CCNL1 CCNY CCR1 CCR2 CCR7 CCSER2 CCT3 CCT4 CCT5 CCT7 CCT8 CCZ1 CD14 CD151 CD160 CD163 CD164 CD2 CD22 CD226 CD247 CD27 CD2BP2 CD300A CD300E CD36 CD37 CD38 CD3D CD3E CD3G CD4 CD44 CD47 CD48 CD5 CD52 CD53 CD58 CD63 CD68 CD69 CD7 CD74 CD79A CD79B CD81 CD82 CD83 CD9 CD99 CDC16 CDC25B CDC26 CDC34 CDC37 CDC40 CDC42EP3 CDC50A CDIP1 CDK12 CDK17 CDK2AP2 CDK6 CDKN1A CDKN1C CDKN2D CDV3 CEBPB CEBPD CEBPG CEBPZ CELF2 CEMIP2 CENPT CEP128 CEP350 CEP63 CERS2 CERT1 CES1 CFD CFDP1 CFL1 CFLAR CFP CHCHD1 CHD2 CHMP2A CHMP2B CHMP4A CHMP4B CHMP5 CHPF CHPT1 CHST2 CIAO2A CIRBP CITED2 CKAP4 CKLF CKS2 CLDN5 CLEC10A CLEC12A CLEC1B CLEC2B CLEC2D CLEC4A CLEC7A CLIC1 CLIC3 CLINT1 CLIP1 CLK1 CLNS1A CLPP CLPTM1 CLU CMC1 CMIP CMPK1 CMPK2 CMTM5 CMTM6 CNBD2 CNDP2 CNIH1 CNIH4 CNN2 CNOT1 CNP CNPY2 CNPY3 CNRIP1 CNST CNTRL COA6 COBLL1 COL19A1 COMMD6 COPA COPZ1 COQ7 COTL1 COX4I1 COX5A COX5B COX6C COX7A2L COX7B COX8A COXFA4 CPEB4 CPNE8 CPSF6 CPT1A CPVL CR1 CRBN CREB3L2 CREBRF CREG1 CREM CRHBP CRIP1 CRYBG1 CRYL1 CRYM CSDE1 CSF1R CSF3R CSGALNACT2 CSNK1G3 CSRNP1 CSRP1 CST3 CST7 CSTB CTBP1 CTDNEP1 CTDSPL CTNNA1 CTNNB1 CTSA CTSB CTSD CTSH CTSL CTSS CTSW CTSZ CTTN CUEDC1 CUL1 CWF19L2 CXCL16 CXCL2 CXCL5 CXCL8 CXCR4 CYB561A3 CYB561D2 CYB5R3 CYBA CYBB CYCS CYLD CYP1B1 CYP27A1 CYP46A1 CYP4F22 CYSLTR1 CYTIP DAAM1 DAB2 DAD1 DAPK3 DAPP1 DAZAP2 DBI DCAF12 DCPS DCTN2 DCUN1D1 DDAH2 DDIT4 DDOST DDT DDX11 DDX17 DDX21 DDX24 DDX3X DDX3Y DDX5 DDX6 DDX60 DDX60L DECR1 DEDD2 DEK DENND10 DENND3 DERA DESI1 DFFA DGAT1 DIP2A DLG1 DMTN DNAJA1 DNAJB1 DNAJB6 DNAJC13 DNAJC15 DNAJC19 DNAJC2 DNAJC3 DNAJC4 DNASE2 DNM3 DNTTIP2 DOCK10 DOCK8 DOK2 DPM2 DPYD DRAP1 DRD4 DSTN DTX3L DUS1L DUSP1 DUSP2 DUSP22 DUSP5 DUSP6 DYNC1H1 DYNLL1 DYNLL2 DYSF EAF1 EBAG9 EBPL ECH1 ECHS1 ECI1 EDEM2 EDF1 EEF1A1 EEF1B2 EEF1D EEF2 EFHD2 EGFL7 EGR1 EHD4 EID1 EIF1 EIF1AX EIF1B EIF2AK1 EIF2AK2 EIF3A EIF3E EIF3F EIF3H EIF3K EIF3L EIF4A2 EIF4B EIF4E EIF4G1 EIF4G2 EIF5A EIF5B ELAC2 ELF1 ELL2 ELOB ELOVL7 EMC3 EMC4 EMC7 EMD EML4 EMP1 EMP3 ENDOD1 ENKUR ENO1 ENTPD1 EP300 EPB41 EPB42 EPSTI1 ERAP2 EREG ERO1A ERP44 ERV3-1 ESAM ETFA ETFB ETS1 ETS2 EVA1B EVI2B EVL EXOSC6 EZR F13A1 F5 FAAP20 FABP5 FAM110A FAM133B FAM174C FAM177A1 FAM20A FAM50A FAS FAU FAXDC2 FBH1 FBXO5 FBXO6 FBXO7 FBXW7 FCAR FCER1A FCER1G FCGR1A FCGR2A FCGR3A FCGRT FCHSD2 FCRL5 FDFT1 FDPS FECH FERMT3 FES FFAR2 FGD2 FGD4 FGFBP2 FGL2 FGR FHL1 FHL2 FIS1 FKBP11 FKBP15 FKBP1A FKBP2 FKBP5 FKBP8 FLNA FLT3 FLVCR2 FMNL1 FNBP1 FNBP4 FNDC3A FOS FOSB FOXO1 FOXO3 FPR1 FPR2 FRAT2 FRMD3 FRMD4B FTH1 FTL FUBP1 FUCA2 FUS FXYD5 FYN G0S2 G3BP2 G6PD GABARAPL2 GADD45A GADD45B GALNT2 GAPDH GAS2L1 GASK1B GBP1 GBP2 GBP4 GBP5 GCC2 GFI1B GIMAP1 GIMAP4 GIMAP7 GLA GLIPR1 GLIPR2 GLO1 GLRX GLRX3 GLRX5 GLS GLUD1 GLUL GM2A GMFG GMPPB GMPR GNAI2 GNAS GNAZ GNB1 GNB2 GNG11 GNLY GNS GOLGA2 GOLGA3 GOLGA4 GOLGB1 GON4L GOSR2 GP1BA GP9 GPR183 GPRIN3 GPX4 GRAP2 GRB2 GRK2 GRK6 GRN GSDMD GSN GSPT1 GSR GSTO1 GSTP1 GSTZ1 GTF2B GTF3A GTF3C6 GUCY1B1 GUK1 GUSB GYPB GYPC GZMA GZMB GZMH GZMK GZMM H1-0 H1-10 H1-2 H1-3 H1-4 H1-5 H2AC11 H2AC20 H2AC6 H2AJ H2AZ1 H2BC11 H3-3A H3-3B H3C10 H4C3 HACD4 HADHA HAGH HAPLN3 HARS1 HBA1 HBA2 HBB HBD HBEGF HBG2 HBM HBQ1 HCAR3 HCLS1 HCST HDAC5 HDAC7 HDAC9 HDDC2 HDGF HELZ2 HEMGN HERC2 HERC5 HES4 HESX1 HEXB HGD HIBCH HIF1A HIGD2A HINT1 HIPK2 HK1 HLA-A HLA-B HLA-C HLA-DMB HLA-DPA1 HLA-DPB1 HLA-DQA1 HLA-DQA2 HLA-DQB1 HLA-DRA HLA-DRB1 HLA-DRB5 HLA-E HLA-F HLX HMG20B HMGA1 HMGB2 HMGN1 HMGN2 HMOX1 HNMT HNRNPA2B1 HNRNPA3 HNRNPAB HNRNPC HNRNPDL HNRNPF HNRNPH1 HNRNPH3 HNRNPL HNRNPM HNRNPU HNRNPUL1 HOPX HP HPGD HPGDS HPS1 HSDL2 HSH2D HSP90AA1 HSP90AB1 HSP90B1 HSPA1A HSPA5 HSPA6 HSPA8 HSPB1 HSPD1 HSPE1 HTATIP2 IBTK ICAM3 ID1 ID2 IDH1 IDH2 IDH3A IDS IER2 IER3 IER5 IFI16 IFI27 IFI27L2 IFI30 IFI35 IFI44 IFI44L IFI6 IFIH1 IFIT1 IFIT1B IFIT2 IFIT3 IFIT5 IFITM1 IFITM2 IFITM3 IFNG IFNGR1 IFNGR2 IFRD1 IFRD2 IFT25 IKZF1 IKZF3 IL13RA1 IL17RA IL1B IL2RB IL2RG IL32 IL4R IL6ST IL7R ILF3 ILK IMMT IMPA2 INAFM2 INF2 INTS6 IQGAP1 IQGAP2 IRAK3 IRF1 IRF4 IRF7 IRF8 IRF9 ISCA1 ISCU ISG15 ISG20 ISOC2 ITGA1 ITGA2B ITGA4 ITGA6 ITGAE ITGAL ITGAM ITGB1 ITGB2 ITGB3 ITGB5 ITGB7 ITM2A ITM2B ITPR1 ITPR2 ITSN2 IVNS1ABP JAK1 JAM3 JAML JCHAIN JMJD1C JOSD2 JTB JUN JUNB JUND KCNE1 KCTD12 KCTD20 KDM6B KIAA1143 KIAA1958 KIDINS220 KIF2A KIFAP3 KLF10 KLF13 KLF2 KLF3 KLF4 KLF6 KLF7 KLF9 KLRB1 KLRC1 KLRD1 KMT2A KMT2C KMT2E KNL1 KPNA2 KRAS KRT1 KRTCAP2 KTN1 LAIR1 LAIR2 LAMP2 LAMTOR1 LAMTOR5 LAP3 LAPTM4A LAPTM4B LAPTM5 LARP7 LAT LCN2 LCP1 LDHA LDHB LDLRAP1 LEF1 LENG8 LEPROT LEPROTL1 LGALS1 LGALS2 LGALS3 LGALS3BP LGALS9 LGALSL LGMN LILRA1 LILRA5 LILRA6 LILRB1 LILRB2 LILRB3 LILRB4 LIMD2 LIMS1 LITAF LLPH LMAN2 LMBRD1 LMNA LMNB1 LMO4 LPAR6 LPIN2 LRBA LRPAP1 LRRC59 LSM14A LSM4 LSM6 LST1 LTA4H LTAP1 LTB LTBP1 LUC7L3 LY6E LY6G6F LY96 LYL1 LYPD2 LYPLAL1 LYST LYZ M6PR MACF1 MACROH2A1 MAF1 MAFB MAFF MAGED2 MAGT1 MAL MAN1A1 MAP1LC3B MAP2K1 MAP2K2 MAP2K3 MAP2K6 MAP3K1 MAP3K2 MAP3K7CL MAP3K8 MAP4 MAPK14 MAPRE1 MAPRE2 MARK3 MATK MAX MAZ MBD2 MBNL1 MBNL2 MBOAT7 MBP MCL1 MCM4 MCRIP2 MCUR1 MDFIC MDH1 MDK MDM2 MDM4 MED13L MED30 MEF2A MEF2C MEGF9 MEIS1 METTL26 METTL9 MFAP3L MFF MFSD1 MGAT4A MGAT4B MGLL MGST1 MGST3 MIA2 MICAL2 MIDN MIF MIF4GD MIMS2 MKI67 MKRN1 MKRN2 MLH3 MLLT3 MMD MMP24OS MMRN1 MNDA MOB2 MOB4 MON2 MORF4L1 MPC1 MPIG6B MPP1 MPST MRPL12 MRPL21 MRPL22 MRPL3 MRPL37 MRPL4 MRPL40 MRPL43 MRPL51 MRPL55 MRPL57 MRPS11 MRPS18C MRPS23 MRPS34 MRPS7 MS4A4A MS4A6A MS4A7 MSI2 MSL3 MSRB1 MSRB3 MT-ATP6 MT-ATP8 MT-CO1 MT-CO2 MT-CO3 MT-CYB MT-ND1 MT-ND2 MT-ND3 MT-ND4 MT-ND4L MT-ND5 MT-ND6 MT1X MT2A MTDH MTFR1L MTHFD2 MTPN MTURN MX1 MX2 MXD1 MXI1 MYADM MYBL1 MYBL2 MYC MYCBP2 MYD88 MYH9 MYL12A MYL12B MYL6 MYL9 MYLK MYO1F MYO1G MYO9B MYOF MYOM2 MZB1 MZT2B N4BP1 N4BP2 N4BP2L1 N4BP2L2 NAA15 NAA20 NACA NAE1 NAGK NAIP NAMPT NAP1L1 NAP1L4 NAPA NAPRT NCBP2AS2 NCF1 NCK2 NCKAP1L NCOA3 NCOA4 NCOA7 NCOR2 NCR3 NDE1 NDUFA11 NDUFA12 NDUFA13 NDUFA3 NDUFA5 NDUFA6 NDUFA9 NDUFAF3 NDUFB2 NDUFB3 NDUFB4 NDUFB6 NDUFB7 NDUFB9 NDUFC2 NDUFS6 NDUFS8 NDUFV2 NEDD9 NEMF NENF NEU1 NEXN NFE2 NFKB2 NFKBIA NFKBIZ NFYC NHERF1 NICOL1 NIFK NIN NIPSNAP2 NKG7 NKTR NLRP3 NMI NMT1 NOL8 NOP10 NOP53 NOP58 NOPCHAP1 NPC2 NPDC1 NPM1 NPR3 NPRL3 NQO2 NR4A1 NR4A2 NRGN NRIP1 NSD1 NT5C NT5C2 NT5C3A NT5M NUB1 NUCB2 NUDC NUDT1 NUDT16 NUDT16L1 NUDT22 NUDT5 NUGGC NUMA1 NXPE3 OAS1 OAS2 OAS3 OASL OAZ1 OAZ2 ODC1 OGA OGFR OGFRL1 OGT ORAI1 ORAI2 OS9 OSBP2 OSBPL8 OST4 OSTF1 OSTM1 OTULIN OXA1L OXNAD1 OXR1 P2RX5 P2RY13 P4HB PA2G4 PABPC1 PAG1 PAICS PAIP2 PAK2 PANK2 PAPOLA PARP14 PARP8 PARP9 PARVB PATL1 PAX5 PAXBP1 PAXX PBX2 PCBP1 PCBP2 PCGF5 PCM1 PCMT1 PCMTD1 PCP2 PDCD10 PDCD4 PDE3B PDE4B PDE4D PDE5A PDGFA PDIA3 PDIA4 PDIA6 PDK1 PDLIM1 PDZK1IP1 PECAM1 PEPD PER1 PET100 PF4 PFDN1 PFDN2 PFDN5 PFN1 PGAM1 PGLS PGP PGRMC1 PHF11 PHF3 PIGT PIK3AP1 PIK3IP1 PIK3R1 PIM1 PIM2 PIM3 PIP4K2A PITPNA PJA2 PKM PLA2G12A PLAAT3 PLAAT4 PLAC8 PLAUR PLBD1 PLCG2 PLD3 PLEK PLEKHB2 PLEKHF1 PLEKHO1 PLGRKT PLIN2 PLP2 PLSCR1 PLXNA4 PLXNC1 PMAIP1 PMEPA1 PML PMPCB PNISR PNKD PNP PNPLA8 PNRC1 POLE4 POLR1D POLR2B POLR2C POLR2G POLR2J POLR2K POLR2L POMP POP4 POU2F2 PPA1 PPBP PPCS PPDPF PPIA PPIB PPIP5K2 PPM1K PPOX PPP1CB PPP1R10 PPP1R12A PPP1R14A PPP1R14B PPP1R15A PPP1R18 PPP1R2 PPP2R5C PPP4C PPP6R3 PRDM1 PRDM2 PRDX1 PRDX2 PRDX3 PRDX5 PRDX6 PRF1 PRKAR2B PRKCSH PRKG1 PRKX PRMT1 PRMT2 PRNP PROM1 PRP4K PRPSAP1 PRRC2C PRSS23 PRSS57 PSMA1 PSMA3 PSMA4 PSMA7 PSMB1 PSMB10 PSMB2 PSMB3 PSMB6 PSMB9 PSMC2 PSMC4 PSMD14 PSMD2 PSMD4 PSME2 PSMG2 PTBP3 PTCRA PTEN PTGDR PTGDS PTGES3 PTGS1 PTGS2 PTK2B PTMA PTMS PTP4A2 PTPN1 PTPN18 PTPN2 PTPN4 PTPN6 PTPRC PTPRE PUM1 PYCARD PYCR2 PYHIN1 R3HDM2 R3HDM4 RAB10 RAB11A RAB11FIP1 RAB14 RAB27A RAB27B RAB32 RAB37 RAB4A RAB5IF RAB7A RAB8A RAB8B RABGAP1L RAC1 RAC2 RACK1 RAD21 RAD23A RALA RAN RANBP1 RAP1A RAP1B RASA2 RASA3 RASAL3 RASD1 RASGRP2 RB1 RBBP6 RBM26 RBM3 RBM38 RBM39 RBM5 RBMX RBP7 RBX1 RDH11 REL RESF1 RETN RFC1 RGCC RGS1 RGS10 RGS18 RGS2 RHEB RHOA RHOB RHOC RHOG RHOQ RIGI RIN2 RIOK3 RIPOR2 RNASE1 RNASE2 RNASEH1 RNASEH2C RNF10 RNF11 RNF114 RNF125 RNF126 RNF144B RNF145 RNF19A RNF213 RNGTT RNH1 RNMT RNPEPL1 RNPS1 RO60 ROMO1 RORA RPA1 RPIA RPL10 RPL10A RPL11 RPL12 RPL13 RPL13A RPL14 RPL15 RPL17 RPL18 RPL18A RPL19 RPL21 RPL22 RPL22L1 RPL23 RPL23A RPL24 RPL26 RPL27 RPL27A RPL28 RPL29 RPL3 RPL30 RPL31 RPL32 RPL34 RPL35 RPL35A RPL36 RPL36A RPL36AL RPL37 RPL37A RPL38 RPL39 RPL4 RPL41 RPL5 RPL6 RPL7 RPL7A RPL8 RPL9 RPLP0 RPLP1 RPLP2 RPN2 RPS10 RPS11 RPS12 RPS13 RPS14 RPS16 RPS17 RPS18 RPS19 RPS19BP1 RPS2 RPS20 RPS21 RPS23 RPS24 RPS25 RPS26 RPS27 RPS27A RPS27L RPS28 RPS29 RPS3 RPS3A RPS4X RPS4Y1 RPS5 RPS6 RPS7 RPS8 RPS9 RRAGA RRAS RRBP1 RRP7A RSAD2 RSL24D1 RSRC2 RSU1 RTCB RTF1 RTN4 RUBCN RUFY1 RUNX1 S100A10 S100A11 S100A12 S100A4 S100A6 S100A8 S100A9 SAMD3 SAMD4A SAMD9 SAMD9L SAMHD1 SAMSN1 SAP18 SAP30 SASH3 SAT1 SATB1 SAV1 SAXO6 SBDS SCAF11 SCARB2 SCFD1 SCGB3A1 SCN1B SCPEP1 SCT SDAD1 SDCBP SDF4 SDHB SDHC SDHD SEC11A SEC13 SEC14L1 SEC24A SEC31A SEC61B SEC61G SEC62 SECTM1 SEL1L3 SELENBP1 SELENOF SELENOK SELENOT SELL SELP SELPLG SEM1 SEMA4A SEPHS2 SERBP1 SERF2 SERP1 SERPINA1 SERPINB1 SERPING1 SERTAD1 SET SETBP1 SETX SF3B1 SF3B2 SF3B6 SFPQ SFXN1 SGK1 SH2D2A SH3BGRL SH3BGRL2 SH3BGRL3 SH3BP5 SH3GLB1 SH3YL1 SHFL SHISA5 SHLD2 SHTN1 SIAH2 SIGLEC1 SIGLEC14 SIL1 SIN3B SIRAL2 SIVA1 SKAP2 SKIC3 SKP1 SLA SLA2 SLAMF7 SLC11A1 SLC16A7 SLC1A4 SLC1A5 SLC20A1 SLC25A3 SLC25A36 SLC25A37 SLC25A39 SLC25A4 SLC25A5 SLC25A6 SLC38A2 SLC38A5 SLC39A3 SLC40A1 SLC43A2 SLC4A1 SLC4A1AP SLC4A7 SLFN12L SLFN5 SLIRP SLTM SMAD3 SMAP2 SMARCA2 SMARCB1 SMC1A SMCHD1 SMG1 SMIM1 SMIM10L1 SMIM12 SMIM15 SMIM3 SMIM5 SMOX SNAP23 SNCA SNN SNRPA1 SNRPB SNRPB2 SNRPC SNRPE SNRPG SNRPN SNX2 SNX29 SOCS2 SOCS3 SOD1 SOD2 SORL1 SOS2 SOX4 SP100 SP110 SP140L SPAG7 SPAG9 SPARC SPATS2L SPCS1 SPCS3 SPEN SPG11 SPI1 SPINT2 SPN SPNS1 SPON2 SPPL2A SPTBN1 SPTLC1 SPTLC2 SPTY2D1 SQLE SQOR SQSTM1 SRA1 SRGN SRI SRM SRP14 SRP54 SRP72 SRPRB SRRM1 SRRM2 SRSF10 SRSF11 SRSF3 SRSF5 SRSF7 SRSF8 SRSF9 SSB SSBP1 SSR1 SSR2 SSR4 SSU72 SSX2IP ST14 ST6GAL1 ST8SIA4 STAB1 STAC3 STAT1 STAT2 STAT3 STAU1 STEAP4 STING1 STK17A STK17B STK24 STK25 STK38 STK38L STMP1 STOM STON2 STRAP STX10 STX11 SUB1 SUCLG1 SULF2 SULT1A1 SUMO2 SUN2 SUPT16H SUPT5H SUSD3 SUZ12 SVIP SWI5 SYAP1 SYNE1 SYNE2 SYNGR2 SYTL2 SYTL3 SYTL4 TACC1 TACC3 TAF10 TAGAP TAGLN2 TAL1 TALDO1 TAMALIN TAP1 TAPBP TAPT1 TARS3 TBC1D4 TBK1 TBPL1 TBX21 TCEA1 TCEAL4 TCF4 TCF7 TCF7L2 TCIRG1 TCL1A TCN2 TCOF1 TERF2IP TESC TFPI TFRC TGFB1 TGFB1I1 TGOLN2 THAP2 THBS1 THOC2 THOC7 TIMM17B TIMM50 TIMP1 TINF2 TIPARP TKT TLE3 TLK1 TLN1 TLR4 TLR8 TMA7 TMBIM6 TMC6 TMCO1 TMED2 TMED3 TMED9 TMEM107 TMEM123 TMEM126B TMEM140 TMEM14B TMEM14C TMEM154 TMEM156 TMEM158 TMEM165 TMEM170B TMEM176A TMEM176B TMEM208 TMEM256 TMEM259 TMEM33 TMEM40 TMEM50A TMEM87A TMEM8B TMEM91 TMOD1 TMPO TMSB10 TMSB4X TMT1A TMT1B TNF TNFAIP2 TNFAIP3 TNFRSF13B TNFRSF1B TNFSF10 TNFSF13B TNFSF4 TNNC2 TNNT1 TNRC6B TOB1 TOMM5 TOMM7 TOP1 TOP2A TP53INP1 TPI1 TPM1 TPM3 TPM4 TPP2 TPR TPST2 TPT1 TRA2A TRA2B TRABD TRAF3IP3 TRAM1 TRANK1 TRAPPC1 TRAT1 TREML1 TRIM14 TRIM22 TRIM44 TRIM58 TRIP11 TRIP12 TRIR TRMT6 TSC22D1 TSC22D3 TSEN15 TSHZ2 TSLIG1 TSPAN14 TSPAN33 TSPO TSPYL2 TST TSTD1 TTC3 TTC39C TUBA1A TUBA1B TUBA1C TUBA4A TUBB1 TUBB2A TUBB4B TUT4 TXK TXN TXNDC11 TXNDC15 TXNDC5 TXNIP TYMP TYMS TYROBP U2SURP UAP1 UBA1 UBA52 UBAC2 UBALD2 UBB UBC UBE2B UBE2E1 UBE2E3 UBE2F UBE2H UBE2I UBE2J1 UBE2L3 UBE2L6 UBE2M UBE2S UBL4A UBN1 UBR5 UBTF UBXN11 UBXN6 UCP2 UGGT1 UIMC1 ULK1 UNC93B1 UPF2 UPP1 UQCC2 UQCR10 UQCR11 UQCRC1 UQCRC2 UQCRH UQCRQ URI1 USF2 USP15 USP16 USP18 USP3 USP34 UTRN UTY UXS1 UXT VAMP5 VAMP8 VAPA VCAN VCL VDAC1 VDAC3 VEGFA VEGFB VIM VMP1 VNN1 VNN2 VOPP1 VPS13C VPS28 VPS29 VPS36 VPS4A VPS4B VPS51 VSIR VTI1B WAPL WARS1 WAS WASF2 WASHC1 WBP2 WDR1 WDR45 WDR74 WDR83OS WIPF1 WNK1 XAF1 XCL2 XPNPEP1 XRN1 XRN2 YBX1 YBX3 YIPF4 YIPF6 YME1L1 YPEL3 YPEL5 YWHAE YWHAH YWHAQ YWHAZ ZBP1 ZBTB1 ZBTB20 ZBTB43 ZBTB7A ZC3H7A ZCCHC17 ZCCHC2 ZCCHC7 ZDHHC1 ZDHHC12 ZDHHC20 ZEB2 ZFAND5 ZFC3H1 ZFP36 ZFP36L1 ZFP36L2 ZMPSTE24 ZMYND8 ZNF148 ZNF185 ZNF22 ZNF281 ZNF292 ZNF37A ZNF638 ZNF92 ZNFX1 ZNG1A ZNRF2 ZYX

Column: mmc3.xlsx-Sheet1-Unnamed_59
Caption: Multimedia component 3
Genes (343): A2ML1 ABCA12 ACHE ACTBL2 ADAM8 ADAMTS14 ADAMTS6 ADAMTS9 ADM2 AKAP12 ALDH1A3 ALDH1L2 ALOX5AP ALPL ANKRD22 ANO1 ANXA1 APOBEC3A APOBEC3B APOLD1 ARHGAP20 ARHGAP31 ARHGEF2 ARRDC4 ARTN ASB2 ASNS ATP13A4 BCAT1 BCL2A1 BEAN1 BIRC3 BMAL2 BNIP5 BPGM C1QTNF1 C1orf74 CAPN14 CBS CCDC88B CCK CCL20 CCL28 CCL3 CCL4 CD274 CDC42EP1 CDC42EP2 CDH2 CDK5R1 CFL2 CFTR CHAC1 CLCF1 CLDN4 CMKLR2 COBL COL1A1 COL22A1 COL5A1 COMP CORO1A COXFA4L2 CPA6 CPNE4 CRABP2 CRCT1 CREB5 CRYBG2 CSF2 CSF3 CSGALNACT1 CSRP1 CTH CWH43 CXCL1 CXCL16 CXCL2 CXCL3 CXCL5 CXCL6 CXCL8 CYB5R2 CYGB DAPP1 DCBLD2 DDIT4L DEFB4A DMBT1 DNER DSCAM DTNA DUOXA2 DUSP5 DUSP8 EDN1 EHD1 EHD3 ELOVL6 EMILIN2 EMP1 ENC1 EPS8L1 EREG F3 FAM167A FAR2 FERMT1 FGF5 FNBP1 FRMD3 FSIP1 FST FUT1 FUT4 GBP5 GBP6 GJB2 GLIPR2 GOLGA7B GPR160 GRAMD2B GRHL3 HAS2 HBEGF HDAC9 HHIP HMOX2 HYCC1 ICAM1 IGFBP3 IKBKE IL11 IL17C IL1A IL1B IL1R2 IL1RN IL23A IL6 IL7R INHBA INHBE ISG20 ITGB8 IVL KALRN KIF14 KMO KRT13 KRT23 KRT6B KRT78 KRT80 L1CAM L3MBTL4 LAMC2 LDB2 LGALS1 LIF LIMD2 LIMS2 LIPG LIPK LPXN LRRC49 LRRN4 MAB21L4 MACC1 MAFF MAL2 MAP3K8 MARCO MEIS3 MGAM MKX MLLT11 MMP24 MMP25 MMP9 MRGPRX3 MSC MTHFD2 MTNR1A MUC21 MXD1 NCCRP1 NCF2 NCOA7 NDRG2 NEURL1B NFKB2 NFKBIZ NGF NIPAL1 NOD2 NPNT NT5DC2 NTM NTNG1 OCLN ODAPH OTUB2 OVOL1 OXTR P4HA3 PCK2 PDCD1LG2 PDGFB PDZK1IP1 PGBD5 PGLYRP2 PGLYRP4 PHGDH PI3 PID1 PIK3AP1 PLAT PLAU PLAUR PLCXD2 PLEKHG7 PLOD2 PPARD PRICKLE1 PRRX2 PRSS1 PRSS2 PRSS27 PSAT1 PTAFR PTGS2 PYCR1 RAB11FIP1 RAET1L RASSF1 RBM24 RBM3 RGS10 RGS20 RHCG RIGI RIN3 RND1 RTKN2 RYR2 S100A12 S100A8 S100A9 SAA1 SAA2 SCEL SCNN1G SDSL SEMA3D SEMA7A SERPINB1 SERPINB2 SERPINB7 SH2D2A SH3TC2 SHMT2 SIRT6 SLC13A5 SLC16A9 SLC1A4 SLC26A9 SLC2A6 SLC41A2 SLC43A3 SLC5A1 SLC6A14 SLC6A9 SLC7A5 SLC9A8 SLFN5 SMTN SMURF2 SOCS1 SOX9 SP6 SPINK5 SPNS2 SPRR1A SPRR1B SPRR2D SPRR2E SPRR2F SPRR3 SRD5A3 SSBP3 STC2 STEAP4 STMN1 SYT1 TAGAP TAGLN TARS1 TBCEL TFPI2 TFRC TGFA TLCD1 TMCC3 TMEM156 TMEM200A TMEM217 TMPRSS11E TMPRSS11F TNC TNF TNFAIP3 TNFRSF9 TNIP1 TNIP3 TPM1 TPPP TRIB3 TRIM16 TRIM36 TRPA1 TRPV3 TSPAN2 TUBA1A TUBA1C TUBB TUBB2A TUBB2B TUBB3 TUFT1 TXNIP UNC13D VGLL3 VNN1 WARS1 WFDC5 ZBED2 ZC3H12A ZFP57 ZNF185 ZNF711 ZNF747 ZNF860

Column: mmc3.xlsx-Sheet1-Unnamed_65
Caption: Multimedia component 3
Genes (332): ABCA6 ABCF1 ABI3BP ACTN4 ADAR ADH1B AKAP9 ANGPTL1 ANKRD1 ANO6 ANXA2 ANXA3 AOC3 AP2M1 APOL1 APOL6 AQP1 ARHGAP12 ARHGAP29 ATAD1 ATL1 ATP5PD ATRX B2M BDP1 BOD1L1 BST2 BTNL9 C1GALT1C1 C1R C1RL C1S C1orf115 C5orf15 CALCRL CALD1 CARMIL1 CAST CAV1 CAV2 CCDC102B CCDC50 CCDC82 CCL21 CDC27 CDC5L CEP290 CEP350 CFL1 CFL2 CHMP5 CHRDL1 CKAP5 CLEC2B CLIC1 CMPK2 CMTR1 COPB1 CPT1A CRLS1 CST3 CTNND1 CXCL11 CXCL12 DCAF6 DCN DDX60 DDX60L DIAPH2 DKK3 DNAJC1 DNM1L DOCK9 DST DTX3L DUSP6 ECE1 ECSCR EDN1 EEA1 EFEMP1 EGFL6 EIF2AK2 EMC2 EMC7 EMILIN1 EPB41L2 EPS15 EPSTI1 ERGIC2 ERO1A EVI5 EZR F3 FAM114A1 FBLN5 FBN1 FHL1 FIBIN FILIP1L FKBP15 FKBP9 FMO2 FSTL1 GBP1 GBP2 GBP4 GBP5 GIMAP4 GIMAP7 GLUD1 GOLIM4 H1-0 H2AC6 HEG1 HERC5 HERC6 HFE HLA-A HLA-B HLA-C HLA-DRB5 HMGN4 HNRNPD HSD11B1 IDO1 IFI16 IFI27 IFI35 IFI44 IFI44L IFI6 IFIH1 IFIT1 IFIT2 IFIT3 IFIT5 IFITM1 IFITM3 IGF2 IGFBP3 IGFBP7 IL15RA IRF7 ISG15 ITGA1 ITGA6 ITM2B JAK2 JCAD KANK2 KLF4 KLF6 KMT2E KPNB1 LAMA2 LAMA4 LAMB1 LAMC1 LAP3 LARP7 LEPROT LGALS1 LGALS3BP LMO7 LRCH2 LY6E MAP4 MCM3 MEF2A MFN1 MRPL39 MT2A MX1 MX2 MYCBP2 MYH10 MYL12A MYL12B MYL6 MYOF NASP NCSTN NEDD9 NEMF NEXN NFE2L1 NFIB NHERF2 NKD2 NMI NOSTRIN NR2F2 NRDC NRP1 NSMCE4A NT5C3A NUB1 OAS1 OAS2 OAS3 OLFML1 OPTN OSBPL9 OSMR OTULINL PARP12 PARP14 PARP9 PATL1 PDAP1 PDGFRA PECAM1 PHF11 PHF14 PIK3C2A PIK3R1 PLA2G2A PLAC8 PLBD2 PLEKHH2 PLP2 PLPP1 PLS3 PLSCR1 PMP22 PNPT1 PODXL POGLUT3 PON2 PPFIBP1 PRG4 PRKAA1 PRRC2C PSIP1 PSMA3 PSMA4 PSMB8 PSMD1 PSME1 PSME2 PTPRA PTPRB PTPRM PTPRS RAB12 RAB8A RAD50 RASSF8 RGCC RIGI RIN2 RNF19A RNF213 ROCK2 RPAP3 RSAD2 S100A10 S1PR1 SAMD9 SAMD9L SAMHD1 SCEL SEPTIN10 SEPTIN11 SERPING1 SGCB SGCE SH3D19 SHISA5 SKIC3 SLC30A9 SLF2 SLFN5 SLK SLTM SNX6 SORT1 SP110 SPARCL1 SPATS2L SRRM1 SRSF11 STAG1 STAT1 STAT2 STX12 TACC1 TACSTD2 TAGLN2 TAP1 TBX4 TCEAL4 TGFBR2 TGM2 THOC2 THRAP3 TJP1 TMEM100 TMEM43 TMSB10 TNFSF10 TNFSF13B TPM3 TPR TRIM21 TRIM22 TSLIG3A TUBA1A TUBA1B TUBB TUBB6 TYMP UACA UBE2E1 UBE2L6 UBR5 USP18 USP25 UTRN VCL VPS13C VPS54 WARS1 WASHC4 XAF1 XRN1 YEATS2 ZEB1 ZEB2 ZNF160 ZNFX1

Column: mmc3.xlsx-Sheet1-Unnamed_69
Caption: Multimedia component 3
Genes (1082): A4GALT AADAC ABAT ABCA3 ABCD1 ACE2 ACHE ACKR1 ACKR4 ACOD1 ACOT7 ACSL1 ACSL4 ACTC1 ACY3 ADAM28 ADAM8 ADAMDEC1 ADAMTS4 ADAMTS5 ADAP1 ADAR ADGRF1 ADHFE1 ADM2 AGRN AGTR2 AGTRAP AIFM2 AIM2 ALDH1A2 ALDH1A3 ALKAL1 ALOX15B ALOX5 ALOX5AP ALPL ANGPT4 ANGPTL4 ANKRD1 ANKRD12 ANKRD18B ANOS1 ANXA2R ANXA3 ANXA8L1 AOX1 AP5B1 APLNR APOBEC3A APOBEC3B APOBEC3D APOBEC3F APOBEC3G APOC2 APOL1 APOL2 APOL3 APOL4 APOL6 APOLD1 ARHGAP26 ARHGEF38 ARID5A ARL14 ASPG ASPHD1 ASS1 ATF3 ATF5 ATP10A ATP10B ATP1A2 ATP5MF-PTCD1 ATP8A2 ATRIP AWAT2 B2M B3GALT2 BAG1 BARX1 BATF BATF2 BATF3 BAZ1A BBC3 BCAT1 BCHE BCL2L14 BCL2L15 BCL3 BDKRB1 BHLHE22 BHLHE40 BIRC3 BMAL2 BMP3 BOLL BPIFA1 BRCA2 BRIP1 BST2 BTN3A2 BTN3A3 C10orf90 C11orf96 C1QTNF1 C1R C1S C1orf198 C1orf53 C2CD4A C2CD4B C3 C4A C4B C8A CA12 CACNA1A CACNA1D CACNA1I CACNA1S CACNG8 CADM3 CALCA CALHM6 CAPN6 CARD11 CARD16 CARNS1 CASP1 CASS4 CATSPERB CAV3 CBLC CBR3 CCDC194 CCDC200 CCDC71L CCL11 CCL13 CCL19 CCL2 CCL20 CCL21 CCL3 CCL4 CCL5 CCL7 CCL8 CCN4 CCR9 CD163L1 CD177 CD274 CD38 CD40 CD48 CD69 CD7 CDC42EP2 CDH15 CDH16 CDK18 CEACAM1 CEACAM6 CEACAM8 CEBPB CEBPD CERK CFB CFH CH25H CHAC1 CHI3L1 CHI3L2 CHIT1 CHODL CHRDL2 CHRNA2 CIITA CILP CIMAP1B CKMT1B CLDN1 CLDN10 CLDN19 CLDN22 CLDN23 CLEC2B CLEC4G CLEC5A CLMP CLUL1 CMPK2 CMTR1 CNDP2 CNP CNTN2 CNTN6 COL13A1 COL17A1 COL1A1 COL26A1 COL27A1 COL4A4 COL4A6 COLEC10 CORO2B CORO6 COXFA4L3 CP CPVL CR1L CREB3L1 CSAG1 CSAG3 CSF1 CSF1R CSF2RA CSF3 CSF3R CSPG5 CSRNP1 CST7 CTAG2 CTAGE8 CTNNA3 CTNND2 CTSE CTSG CX3CL1 CXCL1 CXCL10 CXCL11 CXCL16 CXCL17 CXCL2 CXCL3 CXCL6 CXCL8 CXCL9 CXCR3 CYBC1 CYP1A2 CYP1B1 CYP24A1 CYP27B1 CYP2J2 CYP39A1 CYSLTR1 DAB2IP DCLRE1C DDX60 DDX60L DEFB4A DEPP1 DGLUCY DHCR24 DHX37 DHX58 DIO3 DLX3 DMBT1 DNPEP DOK6 DOK7 DPP3 DRAP1 DSC3 DTX3L DUOX1 DUOXA1 DUSP2 DUSP23 DUSP5 DUSP8 DYNC1I1 DYNLT1 EBI3 ECE2 ECEL1 EDN3 EGF EGR1 EGR4 EHD3 EIF2AK2 EIF5A ELF3 ELFN2 ELOVL3 ELOVL7 EMB EMP3 ENTPD3 ENTREP1 ENTREP2 EPSTI1 ERAP2 ETV5 ETV7 EVA1C EVI2B EXOC3L4 F3 FABP4 FADS2 FAM107A FAM167B FAM174C FAM20A FATE1 FBXO6 FCMR FERMT1 FFAR2 FFAR3 FFAR4 FGA FGFR2 FGG FHDC1 FHL3 FKBP11 FLOT1 FLT3LG FLVCR2 FOS FOSB FOSL1 FOSL2 FOXA3 FOXQ1 FRAS1 FRMD1 FRMD5 FRMPD4 FUT6 FXYD3 FYB1 FZD2 GABRB2 GABRP GADD45B GADD45G GAP43 GBP1 GBP2 GBP3 GBP4 GBP6 GBP7 GCH1 GCM1 GCNT3 GDF10 GDPD5 GEM GFAP GFPT2 GFRA2 GGT5 GIMAP1-GIMAP5 GIMAP5 GJA5 GJD2 GLIPR2 GLP1R GLRX GLT8D2 GMPR GNA15 GPA33 GPC2 GPD1 GPM6A GPR34 GPRASP2 GPRIN1 GPX2 GREB1L GRIK4 GRINA GRIP2 GRWD1 GSDMC GSDMD GSG1 GSTO1 GTPBP1 GTPBP2 GYPE GZMA H1-4 H2AC18 H2AC19 HAPLN3 HBD HELZ2 HERC3 HERC5 HERC6 HES4 HESX1 HFE HK2 HLA-A HLA-B HLA-C HLA-DOB HLA-E HLA-F HLA-G HM13 HMGA1 HMOX1 HMX1 HOXA2 HOXA3 HOXA5 HOXA6 HP HPSE HPSE2 HSD11B1 HSH2D HSPA6 HTATIP2 ICAM4 ICOSLG IDO1 IER2 IER3 IFI16 IFI27 IFI30 IFI35 IFI44 IFI44L IFI6 IFIH1 IFIT1 IFIT2 IFIT3 IFIT5 IFITM1 IFITM2 IFITM3 IFNB1 IFNE IFNL1 IFNL2 IFNL3 IGFBP3 IGFBP6 IGFLR1 IKBKE IKZF3 IL15 IL15RA IL17C IL18BP IL1R2 IL1RN IL22RA1 IL23A IL24 IL27 IL2RB IL32 IL33R IL4I1 IL6 ILDR2 INSL3 INSM1 IPO4 IRAK2 IRF1 IRF4 IRF7 IRF9 ISG15 ISG20 ITLN2 ITPKC JADE2 JAK2 JAK3 JAML JUNB KANK4 KCNA1 KCND3 KCNE4 KCNH2 KCNK15 KCNQ3 KCTD15 KIAA1755 KIF12 KIF21B KIF5C KIRREL3 KLF16 KLF6 KLHDC7B KLHL13 KLK10 KLK7 KRT13 KRT15 KRT17 KRT18 KRT40 KRT6A KRT6B KRT75 KRT8 KRT81 KRTAP5-1 LAD1 LAG3 LAMA1 LAP3 LBH LBP LCK LCN2 LGALS3BP LGALS9 LGALS9B LGI4 LHFPL3 LIF LILRB4 LRG1 LRP2 LRRC17 LRRC36 LRRC52 LRRN1 LRRN3 LRRN4 LSR LTF LY6E LY96 LYPD1 LYPD5 LYSMD2 MAB21L2 MAD2L2 MAF MAFF MANBA MAP3K6 MAPK4 MAST4 MATN3 MCEMP1 MCUB MEGF11 MEX3B MFSD12 MFSD2A MGAT3 MICALL2 MICB MLKL MMP1 MMP10 MMP13 MMP23B MMP3 MMP7 MMP9 MOV10 MPEG1 MRAP2 MRC1 MRI1 MRPL12 MRPL14 MRPL17 MSC MSMB MSRB1 MST1R MSX1 MT1E MT1G MT1M MT1X MT2A MTCL2 MTERF2 MTFP1 MTHFD2 MTHFS MTSS1 MTURN MUC1 MUC13 MUC21 MUC3A MUC4 MUC5AC MVP MX1 MX2 MXRA5 MYBPC2 MYC MYCBP2 MYD88 MYH10 MYO1G MYRF NABP1 NALCN NAMPT NAP1L3 NAPA NAPSA NAT8 NCOA7 NCOR2 NDUFA9 NECTIN1 NECTIN2 NEURL3 NFATC3 NFE2L3 NFKB2 NFKBIA NFKBIB NFKBIE NGFR NKAIN4 NKX3-1 NLRC5 NME1 NME2 NMI NNMT NOCT NOD2 NOG NPPC NR4A1 NR4A3 NREP NRXN3 NSG1 NT5C3A NTNG2 NTRK3 NUPR1 NXF3 OAS1 OAS2 OAS3 OASL ODAM OGFR OMG OPN3 OPTN OR2I1 OR52N4 ORM1 ORM2 OSGIN1 OSM OSMR OVCH1 OVOL1 P2RX2 P2RY13 P2RY6 PAOX PAPPA PARP10 PARP12 PARP14 PARP9 PATL2 PCARE PCBP3 PCDH17 PCDHA6 PCDHAC1 PCDHB3 PCDHB6 PCDHB7 PCDHGA9 PCDHGB3 PCDHGB5 PCDHGB7 PCK2 PCOLCE2 PCP4 PDCD1 PDE1B PDGFRL PDZK1IP1 PERM1 PFKP PGCKA1 PGF PHF11 PHLDA2 PI16 PI3 PI4K2B PIGR PIK3AP1 PIM3 PINX1 PKP1 PLA1A PLA2G2A PLA2G3 PLA2G4C PLA2G4F PLAAT2 PLAAT4 PLAC8 PLAUR PLCB2 PLD4 PLEK2 PLEKHA4 PLEKHF1 PLEKHG7 PLEKHN1 PLPPR5 PLSCR1 PLXDC2 PMAIP1 PML PNPT1 POGLUT2 POPDC2 POU5F1 PPAN PPFIA4 PPIB PPIF PPM1J PPM1K PPP1R15A PPP1R3C PRELID1 PRG4 PRKD2 PRKG2 PRMT2IP PRR15 PRRG3 PRSS2 PRSS35 PSD2 PSMA6 PSMB10 PSMB3 PSMB8 PSMB9 PSME1 PSME2 PSORS1C1 PTGER4 PTGES PTGS2 PTK2B PTP4A3 PTPN20 PTPRCAP PTX3 PUS1 PYCARD R3HDM4 RAB24 RAB27B RABAC1 RAET1L RAMACL RAMP1 RANGAP1 RASAL1 RASD1 RASGRP1 RASL11B RBCK1 RBM11 RBP7 RCOR2 REEP1 RELB RET RGS1 RGS16 RGS7BP RHBDF2 RHBDL2 RHOBTB2 RHOH RHOV RIGI RIPK2 RIPOR3 RMI2 RND1 RNF19B RNF213 RNF31 RPL22L1 RPS26 RRP12 RRP9 RSAD2 RSPO2 RSPO4 RTKN2 RTP4 RUFY4 RUNX3 S100A11 S100P SAA1 SAA2 SAA2-SAA4 SACK1A SACK1G SAMD9 SAMD9L SAMHD1 SBK1 SBNO2 SCD5 SCN1A SCN1B SCN2B SCTR SDC2 SDF2L1 SDSL SECTM1 SELE SELENOM SELPLG SEMA4B SEMA6B SERPINA1 SERPINA3 SERPINB13 SERPIND1 SERPINE1 SERPINF2 SERPING1 SERTAD1 SERTM1 SERTM2 SFN SFRP1 SFRP5 SFTPA2 SGPP2 SH3BP1 SH3GL3 SHFL SHH SHISA2 SHISA3 SHISA5 SIDT1 SIRPB1 SLAMF7 SLC15A3 SLC1A1 SLC1A2 SLC1A4 SLC22A31 SLC24A4 SLC25A22 SLC25A28 SLC26A9 SLC27A6 SLC41A2 SLC46A2 SLC52A2 SLC5A2 SLC5A5 SLC6A14 SLC6A20 SLC6A4 SLC6A9 SLC7A5 SLC8A2 SLCO1A2 SLCO2B1 SLCO4A1 SLCO5A1 SLFN12L SLFN5 SLITRK5 SMIM10L2A SMIM43 SMTNL1 SNX11 SOCS1 SOCS2 SOCS3 SOD2 SP100 SP110 SP140L SPACA4 SPHKAP SPINK5 SPN SPOCK2 SPRED3 SPSB1 SPTBN5 SQOR SQSTM1 SRM SSTR2 ST14 ST6GALNAC5 STAC STAP1 STAP2 STARD5 STAT1 STAT2 STAT5A STC2 STEAP1 STEAP2 STEAP3 STING1 STOML1 STRA6 SULT1E1 SUSD3 SYT2 TAF4B TAP1 TAP2 TAPBP TAPBPL TBC1D24 TBC1D3G TBC1D3H TBX1 TBX15 TCF21 TCIM TCIRG1 TCN2 TDRD7 TENT5A TET1 TGFBI TGIF2-RAB5IF TGM1 THBS1 THEMIS2 THOC6 TICAM1 TIMM10 TIMP1 TINCR TLDC2 TLR3 TMC5 TMEFF2 TMEM106A TMEM140 TMEM171 TMEM176A TMEM178A TMEM191B TMEM208 TMEM219 TMEM229B TMEM266 TMEM268 TMEM35A TMEM62 TMPRSS3 TMPRSS4 TMSB15B TNF TNFAIP2 TNFAIP3 TNFRSF10A TNFRSF12A TNFRSF18 TNFRSF1A TNFRSF6B TNFRSF9 TNFSF10 TNFSF13B TNFSF14 TNIP1 TNIP3 TNNI1 TNR TOP1 TRADD TRAF2 TRAFD1 TRAM1L1 TRANK1 TRAPPC3L TRAPPC5 TREX1 TRIL TRIM14 TRIM21 TRIM22 TRIM25 TRIM26 TRIM31 TRIM38 TRIM45 TRIM47 TRIM56 TRIM69 TSPAN33 TTC38 TTC39B TUBA1C TUBB3 TUBB8B TYMP UBA7 UBALD2 UBD UBE2L6 UBE2QL1 UCP1 UGT2B4 UGT3A2 UMODL1 UNC93B1 USP18 VAMP5 VCAM1 VEGFD VGLL3 VMO1 VSIG10L VSIG4 VSNL1 VWC2 WARS1 WDR4 WFDC2 WNT6 WNT7A WT1 XAF1 XAGE1A XAGE1B XBP1 ZBP1 ZC3H12A ZC3HAV1 ZCCHC2 ZFP36 ZMYND15 ZNF185 ZNF541 ZNF593 ZNF770 ZNFX1
